Paper: PMC8063251
Gene lists read by software from the paper's tables and supplementary files (Rummagene). Names were converted to human gene symbols, whatever the organism studied; row order is not kept.

Column: ol-21-06-12737.nxml--Gene_name
Caption: the 2−ΔΔCq method (22). The primer sequences used are listed in Tables I and **II**  Mouse primer sequences for reverse transcription-quantitative PCRGAPDHHSP70JNKp38c-Junc-FosATF4CHOPBaxBcl-2
Genes (7): GAPDH BCL2 ATF4 HSPA1A MAPK8 DDIT3 JUN
